Paper: PMC12575197
Source: Rummagene, which extracts columns of genes from supplementary tables. Genes are given as human symbols even where the study used another organism, and not in the table's order.

Column: Table1.xlsx-TableS2-Fst-pi-Unnamed_5
Genes (273): AADACL3, ABCF3, ABLIM3, ACOXL, ACVR2A, ADAMTS17, ADAMTSL1, AFF4, AFG2A, AGBL3, ALDH1A2, ALDH6A1, ALG3, AMH, ANKRD50, ANKRD9, AP1G1, AP4E1, ARFGAP1, ARHGAP15, ARHGAP26, ARHGEF28, ARL8A, ASB5, ATF7, ATL3, ATP5ME, BCAS3, BCAT1, BCL2L11, BEND7, BET1L, BMP2, BMPR1B, BNC2, BSDC1, C6, CACNG5, CADM2, CALHM5, CALU, CARNMT1, CATSPERB, CCDC91, CCNH, CD226, CDK2, CENPW, CEP76, CEP95, CFLAR, CIBAR2, CLNS1A, CNTN4, CNTNAP5, COQ6, CPLX1, CRIP3, CSF2, CSRP1, CTBP1, CTBP2, CYLD, DEDD2, DLGAP5, DMRTA1, DPH7, EAF2, EDN3, EFEMP1, EFNA5, EIF4A2, ELF3, ELOC, EP300, EPGN, ETAA1, ETV3, EVI5, EVX1, EZH2, FAM168A, FAM78B, FBXL13, FBXL17, FBXO39, FGF10, FGF18, FLT1, FLT3, FMNL2, FOCAD, G2E3, G3BP1, GABRA1, GADD45A, GARIN1A, GARIN1B, GCNT1, GGA3, GHR, GLIS1, GLMN, GNA14, GNAQ, GNE, GNPAT, GPR21, GSK3B, HACD2, HDAC1, HELLS, HIBADH, HNF4G, HOXA1, HOXA11, HOXC4, HPS3, IFI44, IFI44L, IFITM3, IKZF2, ILDR1, IMPDH1, IPO9, IQGAP1, IRX1, ISL1, ITFG1, ITPR1, JPT1, KCNE4, KCNH5, KCNIP4, KDM4C, KIF7, KPNA2, LATS1, LCORL, LIME1, LPAR6, LY96, LYPLAL1, MAP1A, MAP3K12, MAPK8, MCTP2, MECOM, MED12L, MINDY2, MPHOSPH6, MRPS30, MRPS6, MYC, MYH10, MYH11, MYLK4, NAV1, NAV3, NBEAL1, NDC1, NDUFAF6, NLK, NOC3L, NR3C1, NRIP1, NRIP3, NTN4, NUCKS1, NYAP2, ORC4, OXSR1, PAK1, PAPSS2, PCDH7, PDCD2, PDGFD, PEX2, PHKB, PLPPR1, PM20D1, POLK, POLR3B, POU2F1, PPCDC, PPTC7, PRDM1, PRPF18, PRR16, PTPMT1, PTPN12, QTMAN, RAB32, RABGAP1, RASA1, RASA2, RBL1, RBM5, RCL1, RCOR1, RIPK2, RNF213, RNF38, RPAP2, RPS6KB1, RSBN1L, RSF1, RSPO2, RWDD1, RXFP2, RXRG, SASH1, SCAPER, SEL1L, SELL, SFMBT1, SGPP1, SH3GLB1, SHQ1, SKAP2, SLC25A46, SLC30A1, SLC41A1, SLC49A3, SLITRK6, SMARCC1, SMC2, SMOC2, SNN, SNX13, SPAG17, SPEF2, SPRED2, SSH2, STARD4, STON2, SUCNR1, TAF4B, TANGO6, TARBP1, TARS1, TC2N, TCF12, TCF20, TDRD3, TECRL, TMEM74, TNFSF4, TNNI1, TOP2A, TOX, TPRG1, TRIP12, TRMT11, TSHR, TSLIG3B, TUT4, TWIST2, UBE2D1, UCK2, USP40, VPS13B, VPS8, VWA8, WDR17, WDR36, WDR47, XRN2, YEATS2, ZNF318, ZRANB1, ZSWIM2, ZZEF1

Column: Table1.xlsx-TableS3-XPCLR-Unnamed_4
Genes (114): ADAMTS1, ADAMTSL1, AFG2A, AGAP1, AHNAK, ALDH1A2, ALX4, ARHGAP26, ATP6V1F, B3GNT5, BCL2L11, BMP2, CALU, CCDC93, CCND2, CDC6, CDHR3, CEACAM20, CHCHD7, CIBAR2, CNFN, COX5A, CRADD, CXCL8, CXXC4, DMRT2, DYSF, EDNRA, EEF1A2, EN1, ERC1, ETV3, ETV5, EXOC3L4, FAT3, FGD2, FOXP1, GLDN, GLIS1, GLIS3, GNAQ, GPR55, GSX1, GTF2A1, HACD2, HOXA1, HYDIN, IKZF1, IMPDH1, INSIG2, JPT1, KCNE4, KCNK2, KITLG, KLRF1, LIME1, LMX1A, LRCH1, LTBP1, LYN, LYPLAL1, LYST, MCTP2, MEIS1, MROH2B, MSRB3, MYC, MYH11, MYLK4, MYO1B, NAV3, NF1, NFIB, NFKB1, NIPAL1, NRIP1, NYAP2, PAPSS2, PDGFD, PDIA6, PIGG, PLCG2, PPCDC, PPP1R36, PRDM1, PTH1R, PTPRQ, RBM34, RCL1, RNF213, SCAMP5, SEL1L, SLC18A1, SLC22A14, SLC49A3, SLITRK5, SMUG1, SNX29, SOX14, SP3, SPAG17, SPEF2, STON2, SVIL, SYF2, SYTL3, TARS1, TMEM154, TNFAIP3, TNS3, TREM2, VOPP1, VPS13B, ZHX2

Column: Table1.xlsx-TableS4-ROH-Unnamed_4
Genes (239): ABCG2, ABHD18, ACAT1, ACOXL, ADGRL3, AFF4, AFG2A, AGRP, AKAP6, AKR1C3, AKR1E2, ALDH1A2, AP1G2, AP4E1, ARHGAP26, ARHGAP5, ARHGEF4, ARMC7, ATL3, ATP12A, ATP5PD, ATP6V0D1, ATP8B4, AVP, BCL2L11, BCL2L2, BICDL1, BMP2, BRAF, CALU, CATSPERB, CCDC136, CCDC180, CCDC62, CCIN, CDH1, CDR2L, CIBAR2, CKMT1A, CLTA, CMTM5, CNFN, COG8, CPLX1, CPXM1, CRYL1, CYP19A1, DCAF16, DDRGK1, DDX51, DENND2A, DGKQ, DMXL2, EBF4, EEF1AKMT1, EFS, EMC2, EN1, ENKD1, EP400, EPHA5, ETV3, ETV3L, EVX1, FAM168B, FAM184B, FANCC, FASTKD5, FBLN5, FGF2, FGF9, FGFRL1, FSIP2, GCN1, GDF9, GGA3, GJA3, GJB2, GJB6, GKAP1, GLDN, GLIS1, GNAQ, GNE, GRB2, GTF2A1, HAS3, HERC3, HERC5, HERC6, HIP1R, HOMEZ, HOXA1, HOXA11, HOXA13, HOXA2, HOXA3, IDUA, IFT88, IL25, IMPDH1, INTU, ITPA, ITPKA, JMJD7, JPH4, JPT1, KCTD2, KIAA0513, KIF27, KMT2E, LCORL, LEAP2, LEMD3, LGALS12, LIPE, LTK, MAGI2, MAP1A, MAPDA, MAPKBP1, MB21D2, MEGF8, MFSD8, MGA, MICU2, MIF4GD, MMP17, MPZL1, MRPL57, MRPL58, MRPS7, MSI1, MSRB3, MTMR6, MTTP, MYH7, NAMPT, NAP1L5, NCAPG, NDC1, NGDN, NIP7, NPAT, NRXN1, NT5C, NT5E, NUDT6, NUP58, NUP85, OPN1SW, ORC5, OTOL1, OXT, PABPN1, PAK1, PAPSS2, PCCB, PCDH17, PCED1A, PDF, PDGFD, PIGY, PIK3CG, PLA2G1B, PLA2G4B, PLAAT5, PLEKHB2, POLR2M, PPIP5K1, PPM1K, PPP1R3E, PPP2R3A, PUS1, PXN, PYURF, RANBP10, RELN, RIPOR1, RNF212B, RNF213, RNF38, RPAP1, RPLP0, RTF1, SAP18, SEMA3D, SFSWAP, SHROOM1, SIRT4, SKA3, SKAP2, SLC16A5, SLC22A17, SLC25A19, SLC25A31, SLC27A2, SLC4A11, SLC6A15, SNTB2, SOWAHA, SPAG17, SPEF2, SRPK2, STAG1, STON2, SUMF1, TANGO6, TBX15, TC2N, TCF3, TDRD7, TECRL, THTPA, TIPE3, TMEM175, TMEM239, TMEM74, TMOD1, TP53BP1, TSHR, TSTD2, TTC14, TUBGCP4, TYRO3, UBOX5, UBQLN1, ULK1, UTP4, VEGFA, VPS16, VPS37B, VPS4A, XPO4, ZDHHC1, ZDHHC20, ZDHHC7, ZFHX2, ZSCAN29

Column: Table1.xlsx-TableS5-overlap-genes32-Unnamed_3
Genes (32): AFG2A, ALDH1A2, ARHGAP26, BCL2L11, BMP2, CALU, CCDC136, CIBAR2, CNFN, ETV3, ETV3L, GLIS1, GNAQ, HOXA1, IMPDH1, JPT1, LIPE, MEGF8, MSRB3, NDC1, NUP85, OPN1SW, PAPSS2, PDGFD, POLR2M, RNF213, RNF38, SKAP2, SPAG17, SPEF2, STON2, TBX15
